Gene lists read by software from the paper's tables and supplementary files (Rummagene). Names were converted to human gene symbols, whatever the organism studied; row order is not kept.

Genes (14): CAMKV, CPNE7, GLRA2, HHIP, KCNH5, LGR5, LRRC7, NME1, SLC16A1, SLC30A3, SLC44A5, SLCO5A1, TMEM131L, TMEM97
Column: Table_1.xlsx-Intersected_Genes-GENE
Caption: to be consistently differentially overexpressed in the MYCN amplified tumors (Figure 1C, Table 1, **Table S1**)  Gene lists from microarray or RNAseq analysis for MYCN high tumors and transmembrane domain-containing gene products  Click here for additional data file

Genes (366): ABCA12, ACBD7, ACVR2B, ADAM22, ADGRA3, ALDH18A1, ALK, ANLN, ANP32B, ARHGAP11A, ARK2C, ASCL1, ASPM, ATAD2, ATAD5, ATP11C, AURKA, AURKB, BAZ1A, BIRC5, BLM, BRCA1, BRCA2, BRIP1, BUB1, BUB1B, BZW2, C14orf39, CAMKV, CCDC138, CCDC14, CCDC15, CCDC150, CCDC77, CCNA2, CCNB1, CCNB1IP1, CCNB2, CD24, CDC25A, CDC45, CDC6, CDCA2, CDCA4, CDCA5, CDCA7, CDCA7L, CDK1, CDKN3, CDON, CENPE, CENPF, CENPH, CENPI, CENPK, CENPM, CENPO, CENPP, CENPU, CENPV, CEP128, CEP44, CEP55, CHAF1A, CHEK1, CHRNA5, CIP2A, CKAP2, CKAP2L, CKS2, CLMP, CPAP, CPNE7, CPXM1, DBF4, DCX, DDIAS, DDX1, DDX10, DDX11, DEPDC1, DEPDC1B, DHFR, DIAPH3, DLGAP5, DLX5, DNAJC5G, DSCC1, DTL, ECT2, ERBB4, ERCC6L, EXO1, EYA1, EYA4, EZH2, FAM111B, FAM13A, FAM216A, FANCA, FANCB, FANCD2, FANCI, FANCM, FBXO5, FGF14, FIGNL1, FOXM1, FUT9, GAL, GDAP1L1, GEN1, GINS1, GINS2, GJC1, GLDC, GLRA2, GMNN, GRIA2, GRIA4, GTSE1, H1-2, H1-3, H1-4, H1-5, H2AC13, H2AC14, H2AC15, H2AC16, H2AC20, H2AC21, H2AC25, H2AC4, H2AC8, H2BC12, H2BC14, H2BC3, H2BC5, H2BC9, H3C1, H3C10, H3C11, H3C12, H3C15, H3C2, H3C3, H3C4, H3C7, H3C8, H4C13, H4C14, H4C2, H4C3, H4C4, H4C9, HAUS6, HDAC2, HELLS, HHIP, HJURP, HMGB2, HMGB3, HMMR, HOXD10, HPDL, HS6ST2, ICA1, IGF2BP1, IMPDH2, ISL1, ITGB1BP2, JPH1, KCNH5, KCNH8, KCNT2, KIF11, KIF14, KIF15, KIF18A, KIF20A, KIF20B, KIF23, KIF2C, KIF4A, KLHL13, KLHL23, KNL1, KNTC1, LGR5, LIN28B, LMNB1, LMO3, LRRC7, LRRN1, MAB21L1, MACROH2A2, MAD2L1, MCM10, MCM2, MCM3, MCM4, MCM5, MCM6, MCM7, MCM8, MELK, MIS18A, MIS18BP1, MKI67, MMS22L, MND1, MSH2, MTHFD2, MYB, MYBL2, MYCN, N4BP2, NAALAD2, NARS2, NBAS, NCAN, NCAPD2, NCAPD3, NCAPG, NCAPG2, NCAPH, NDC80, NEIL3, NETO2, NFIB, NFXL1, NHLH2, NME1, NUF2, NUP35, NUSAP1, ODC1, ORC6, PAICS, PARPBP, PAXBP1, PBK, PCLAF, PCNA, PHGDH, PLEKHG4B, PLK1, PLK4, POGLUT2, POLA1, POLA2, POLE, POLE2, POLQ, PPAT, PPEF1, PRC1, PRIM1, PRR11, PRSS12, PSAT1, PTMA, PTTG1, PUS7, PYGO1, RACGAP1, RAD51, RAD51AP1, RAD54B, RCOR2, RFC3, RFC4, RHOBTB3, RNASEH2A, RPL18A, RPL31, RPL39, RPS13, RPS3A, RPS5, RPS6KA6, RPS7, RRM2, RRP1B, RTKN2, RUMY4, SACK1D, SCML2, SERTAD4, SGO1, SH3GL3, SHCBP1, SINHCAF, SKA1, SKA3, SLC16A1, SLC30A3, SLC44A5, SLC4A7, SLC6A15, SLCO5A1, SLF1, SLIT1, SLITRK1, SMARCC1, SMC2, SMC4, SNRPD1, SNRPE, SPAG5, SPC24, SPC25, SRPK1, SUV39H2, TAF1D, TET1, TEX15, TIAM1, TICRR, TIMELESS, TMA16, TMEFF1, TMEM131L, TMEM97, TMPO, TMSB15A, TOP2A, TOX, TPX2, TRIP13, TTK, TWIST1, TYMS, UBE2C, UBE2S, UBE2T, UHRF1, UNC5C, UNC79, VASH2, VRK1, WDHD1, WDR76, XRCC2, ZGRF1, ZMAT4, ZNF121, ZNF124, ZNF239, ZNF253, ZNF286A, ZNF367, ZNF43, ZNF443, ZNF519, ZNF536, ZNF660, ZNF670, ZNF675, ZNF681, ZNF682, ZNF695, ZNF711, ZNF738, ZNF93, ZWINT
Column: Table_1.xlsx-MYCN_Cor_Microarray_Analysis-GENE

Genes (13): CAMKV, CPNE7, GLRA2, HHIP, KCNH5, LGR5, LRRC7, NME1, SLC16A1, SLC30A3, SLC44A5, SLCO5A1, TMEM97
Column: fonc-10-00302.nxml--Gene
Caption: found 14 to be consistently differentially overexpressed in the MYCN amplified tumors (Figure 1C, **Table 1**)  Differentially overexpressed genes in MYCN high tumors with transmembrane domainsCAMKVCPNE7GLRA2HHIPKCNH5LGR5TMEM131L/KIAA0922LRRC7NME1SLC30A3SLC16A1SLCO5A1TMEM97SLC44A5

Paper: PMC7069022
